Paper: PMC12903416
Source: Rummagene, which extracts columns of genes from supplementary tables. Genes are given as human symbols even where the study used another organism, and not in the table's order.

Column: mmc2.xlsx-A-cell_cycle_genes_human
Genes (227): LMNB2, CCDC167, HELLS, FANCI, TTK, CDCA2, DHFR, KIFC1, SNRNP25, POLD3, ACOT7, EXOSC8, NCAPD3, CCDC18, CHAF1B, CDC20, CCNB2, CBX5, PRC1, FANCD2, CTCF, PCLAF, KIF23, KNL1, MCM2, DEPDC1, CDCA7, ATAD2, ANP32E, NASP, MZT1, DSCC1, PXMP2, HMMR, PSRC1, CDCA8, MXD3, UBR7, H2AX, ESCO2, RPL39L, MCM6, ECT2, FEN1, DIAPH3, PIMREG, HAUS1, E2F1, BRCA1, YEATS4, CCNE2, NCAPD2, TYMS, LBR, GTSE1, FBXO5, ITGB3BP, DLGAP5, DTL, GMNN, SMC4, CDKN2C, G2E3, HMGB3, DDX39A, LIG1, CKS1B, SAMD1, MAD2L1, HIRIP3, CDCA5, SPC25, CDT1, CDC45, RANGAP1, PCNA, MCM5, SGO1, RRM1, TMEM106C, KIF15, CENPU, CHAF1A, SMC2, TPX2, ARHGAP11A, MND1, MAGOHB, GAS2L3, NCAPG2, UBE2C, TCF19, RPA2, KIF22, CENPK, NDC80, CCNB1, TACC3, SLBP, KNSTRN, UNG, CHEK1, CKAP5, CEP78, EBP, ZNF367, TIPIN, BRIP1, MYBL2, ACAT2, UHRF1, CKS2, CDC25C, RFC3, MELK, ASPM, RAD51, KPNA2, CIP2A, H1-5, CDCA3, GINS2, NUSAP1, CENPM, RFC2, BUB1B, PRIM1, WDR76, H1-4, HINT2, MCM4, POLA1, PBK, PTTG1, CKAP2, VRK1, KIF14, TFDP1, CDKN3, NCAPG, TK1, ORC6, HAT1, CENPN, FOXM1, SPDL1, BUB1, H1-3, FAM111B, STMN1, CASP8AP2, RACGAP1, CDK1, PLK1, UBE2T, CLSPN, USP1, ARHGAP11B, AURKB, BLM, CENPW, LMNB1, TROAP, CKAP2L, NUF2, EZH2, TOPBP1, DNAJC9, WEE1, BIRC5, E2F8, MKI67, BARD1, KIF2C, EXO1, SAC3D1, CDC6, CEP152, MAD2L2, JPT1, ANLN, TMPO, AURKA, C21orf58, CENPA, CENPE, SGO2, NSD2, ALYREF, FAM111A, HJURP, KIF11, CCNA2, BRCA2, CDCA4, ASF1B, ACYP1, MCM3, LRR1, DYNC2I2, CENPH, NCAPH, ATAD5, DTYMK, MSH2, HMGB2, SHCBP1, ZWINT, PAQR4, RFC4, NEK2, CCDC34, SAE1, MTHFD1, RNASEH2A, MCM7, RAD51AP1, KIF20B, RRM2, KIF4A, TUBB4B, CENPF, PHF19, GGH, TOP2A, RAD51C, CEP55

Column: mmc2.xlsx-C-mast_cells_tissue_activation_genes
Genes (32): CEBPD, DNAJA1, HSPA8, MT1X, HSPH1, CEBPB, HSPA1A, CXCL3, PPP1R15A, DNAJB1, JUN, ID3, EGR1, SOCS3, HSP90AA1, HSPB1, HSP90AB1, ATF3, IER2, CXCL2, CXCL1, ZFP36, HSPE1, FOS, JUND, BTG2, HSPA1B, FOSB, DUSP1, NFKBIA, NR4A1, JUNB

Column: mmc2.xlsx-D-pbmcs_cell_type_marker_genes
Genes (178): HLA-DPB1, KLRF1, PTPRC, CCDC88A, PRF1, MS4A1, XCL2, ITGB1, SLC4A4, FHIT, HLA-DQA1, CTSW, IL1B, LDHB, CD40LG, B2M, CD19, HCST, LTB, HLA-DRB1, LYAR, TCF4, CD8A, SELENBP1, IL2, YBX1, CD4, CD8B, CCR7, ITGA4, HBM, TRIM58, MAL, CD3E, COTL1, IL2RB, HLA-DPA1, CCL5, TOB1, FOS, MS4A6A, AHSP, CD14, TPT1, IL32, JUN, NOSIP, LIMS1, HLA-DMA, IRF7, SPIB, SNCA, KLRC2, CD28, CTSD, MNDA, HOPX, FAS, LST1, GZMK, RALGPS2, ALAS2, GP6, CA1, GZMB, IL3RA, IGFBP7, CST7, IL7R, TPM2, IFNG, SERPINF1, CDKN1C, NKG7, SPTSSB, AIF1, IRF4, FYB1, LYZ, CD3D, NUCB2, TNF, KLRD1, TSHZ2, CD244, TCF7L2, SERINC5, TMCC2, HBD, ODF2L, S100A12, CD74, KLRC1, TNFRSF13C, FGFBP2, CMC1, ITGB3, CD79B, KLRB1, IFIT1B, IFITM3, ITM2A, CST3, HLA-DQB1, KLRG1, NAP1L1, CD2, AQP3, PLD4, DUSP1, SMPD3, CD86, CD3G, LILRA4, HBZ, PDE4D, CD79A, LGALS1, S100A9, MAF, TMSB10, MS4A7, IER5, FCN1, CD247, SYNE2, TRAT1, XCL1, SLC4A1, CD5, HES4, RHOC, ITM2C, DUSP2, TMIGD2, SELL, VCAN, IRF8, TNFRSF4, SARAF, IL2RA, CCR9, NCOR2, DPP4, TAGLN2, CD27, CD44, TNFRSF9, TMSB4X, MZB1, CTLA4, SPON2, S100A8, ICOS, FCGR3A, SERPINA1, PIK3IP1, FCER1G, BANK1, UGCG, GZMA, GNLY, CTSS, TCF7, CD69, TYROBP, TIGIT, MEF2C, KDF1, PSAP, HLA-DRA, S100A4, CXCR3, CCDC50, LEF1, AP3M2, CDCA7, G0S2

Column: mmc2.xlsx-E-ifn_beta_genes
Genes (64): NT5C3A, IFIT5, FBXO6, PPM1K, PARP14, SPATS2L, MX2, SAMD9, DHX58, HERC5, TRIM22, EIF2AK2, XAF1, IFI16, RSAD2, IFIT1, NEXN, TREX1, OAS3, IFIH1, RTP4, IFITM1, XRN1, SHFL, GBP4, SP110, HELZ2, IFI6, TNFSF10, IFIT2, IFITM2, CCL8, OAS1, CMPK2, NUB1, UBE2L6, STAT1, SMCHD1, NMI, RNF213, HSH2D, MT2A, MX1, RIGI, IFI44L, IFI44, PARP9, EPSTI1, RBCK1, PHF11, SOCS1, IFITM3, DDX60, OAS2, IFI35, HERC6, IFIT3, CXCL10, DDX60L, CD38, SAMD9L, GBP1, OASL, LY6E
